Paper: PMC13684865
Gene lists read by software from the paper's tables and supplementary files (Rummagene). Names were converted to human gene symbols, whatever the organism studied; row order is not kept.

Column: DataSheet2.xlsx-Table_1-Gene
Genes (56): CBLB, TET2, RAD21, SETD2, ASXL1, U2AF1, GATA2, CREBBP, GNB1, BRCC3, EZH2, PPM1D, IKZF1, KDM6A, BCORL1, GNAS, KRAS, PHF6, SF3B1, NF1, IDH2, ETNK1, RUNX1, JAK2, BCOR, SMC1A, KIT, EP300, PRPF8, CUX1, SETBP1, SMC3, EED, MPL, CTCF, TP53, U2AF2, IDH1, SUZ12, SETDB1, BRAF, CBL, PDS5B, ASXL2, CEBPA, STAG2, NRAS, PHIP, ZRSR2, ETV6, DNMT3A, WT1, SRSF2, CSF3R, PRPF40B, PTPN11
